Paper: PMC12472501
Source: Rummagene, which extracts columns of genes from supplementary tables. Genes are given as human symbols even where the study used another organism, and not in the table's order.

Column: pharmaceuticals-18-01352.nxml-Table_1-Gene
Genes (20): FOXE3, LTBP2, ADAMTSL4, PITX2, KDM5C, PXDN, PITX3, TEK, FOXC1, SLC4A11, CPAMD8, CDH2, COL4A1, GJA8, SOX11, ADAMTS18, PAX6, TFAP2A, CYP1B1, KERA
